Paper: PMC12329961
Gene lists read by software from the paper's tables and supplementary files (Rummagene). Names were converted to human gene symbols, whatever the organism studied; row order is not kept.

Column: 13287_2025_Article_4536.nxml-Table_1-Primer
Genes (10): ANGPTL4, CCL2, CERS4, CERS5, CERS6, HPRT1, IDO1, IL6, PTGS2, VEGFA
